Paper: PMC11491371
Gene lists read by software from the paper's tables and supplementary files (Rummagene). Names were converted to human gene symbols, whatever the organism studied; row order is not kept.

Column: Table5.xlsx-s5-Unnamed_1
Genes (48): ACE, ADRA1A, ADRA1B, ADRA1D, ADRA2A, ADRA2B, ADRB1, ADRB2, ADRB3, AGTR1, CA1, CA2, CACNA1C, CACNA1D, CACNA1G, CACNA1H, CACNA1I, CACNA2D1, CACNA2D2, CACNB1, CACNB2, CACNB3, CACNB4, CACNG1, CPT1A, CPT2, GABRA2, GABRA5, GABRA6, GABRB2, GABRB3, GABRD, GABRG1, GABRG2, GABRG3, GABRP, KCNH2, KCNJ1, KCNMA1, NR3C2, PPARG, SCNN1B, SCNN1D, SCNN1G, SLC12A1, SLC12A2, SLC12A5, TH
